Source: Rummagene, which extracts columns of genes from supplementary tables. Genes are given as human symbols even where the study used another organism, and not in the table's order.

Genes (15): ATP1A3 CDH7 DIAPH1 GJB2 KCNQ1 MET MYO15A MYO6 MYO7A NLRP3 OTOF PAX3 PDZD7 POU3F4 TMC1
Column: 41598_2022_Article_16421.nxml--Unnamed_0

Paper: PMC9296524
